Source: Rummagene, which extracts columns of genes from supplementary tables. Genes are given as human symbols even where the study used another organism, and not in the table's order.

Genes (512): RGS20, ZCCHC24, RHBDL3, LRFN5, COBLL1, GCNT7, SLIT3, FRY, ENC1, LIPA, CRHR2, PTPRB, PDLIM5, USP46, TNC, FGD6, CD99L2, TDRD1, SPOCK1, ADAMTS1, IRX1, CHST15, WNT4, PARD6B, ADAM33, HIVEP1, COL5A1, MDFI, ZIC1, PRMT8, PAPPA, LHPP, EGR1, FGD4, CAP2, TSPAN7, MAPK10, SCUBE1, TBX6, GULP1, SEMA5B, KBTBD11, DIXDC1, SEMA6D, INF2, MUTYH, KIF26A, GGA2, MOXD1, ARSB, SOBP, FREM2, LOXL2, TOB1, ANKRD50, ZBTB16, SARDH, HOXB1, NBL1, TENT5B, ADAMTS5, GNPDA1, HOXA4, PHKA2, LGR4, DNAAF11, ST6GALNAC3, TBC1D2B, PTPRO, NSMAF, NEUROD4, CERS1, PAX6, PLEKHH1, ENO1, ZNF608, CERS4, SPRED2, RASSF7, ADAMTS17, CHL1, OLFML2A, COBL, GDPD4, CLCN6, ESRP2, CA2, RAP1GAP2, SPAG6, GNPDA2, SGSM2, PCBP3, CCDC85C, FHL3, COL3A1, KLHDC8A, SLC25A21, SHROOM3, IL17RD, ST14, DCBLD1, ELAPOR2, HPD, LRP11, HSPB1, SKI, DLGAP3, EGFR, PBX3, KCNG2, F2RL1, CNTN3, SEZ6L, SOCS2, GNAO1, SOX10, NTRK3, MB21D2, CDKL2, PAX7, SYNM, ADCY7, EPHA4, CHRDL1, RFX4, VIM, MTUS1, AK5, RASL11B, DOCK4, PLEK2, KLHL25, ZC3H7B, FOXD3, DENND4C, GDF10, IRX5, LMO4, AGTPBP1, FGF18, MYO16, CA5B, GAD1, NR2F2, PTPRN2, JAG1, TMEM64, COLEC12, DSG2, BBOX1, EFCC1, SFMBT2, LPAR6, EPHA5, PRSS35, MAOB, PRDM1, LIMCH1, PTN, EPB41L2, LRIG3, SEMA3C, DPYD, ERCC5, WNT5A, SLC34A2, SPRY2, BMPER, GPT2, CRACR2A, ACE2, APOD, EFNB2, HDAC11, SETBP1, MME, DNM1, PCSK2, NRCAM, SOX9, ST8SIA1, BTG2, DPP10, SYT12, GTF2H4, AACS, ITGA6, ADD3, CUBN, CD74, MEGF11, GRTP1, DNLZ, LRRN1, QSOX2, OXR1, WSCD2, THSD7A, FRAS1, RASSF2, MYL3, LRRN4, CCNL1, FABP5, TESK2, KLHL3, SPINT1, CEP20, HDAC9, BLTP3A, TSPAN13, THBS4, OSTM1, LMO3, EEPD1, SLITRK4, OAT, CNKSR2, LEMD3, SH3BP5, COL22A1, STX7, PREX2, ANOS1, ITGB8, MYH15, KLHL35, SLC16A9, ATP7B, AP1S2, ISM2, PITPNM2, ZEB1, KHDRBS2, PLXNA2, TIAM1, CDH13, CRHBP, SV2B, RASSF3, MAFF, NKX1-2, FOXP4, FGF8, JAM2, FBXO25, NEDD9, BRINP2, ALS2CL, RAI14, UBXN2A, MATN4, WNT8A, PLCG1, SFRP1, PKDCC, DOCK10, MYO10, CITED4, DLX5, ENPP2, KLHL14, FGFR3, UNC5B, HES5, CD38, TACC1, SIK1, SLC39A8, ADAMTS6, MMD2, GAP43, LSP1, COL8A2, PYROXD1, FEZ1, PCDH18, NAALADL2, LRP4, OSBPL6, OGA, B2M, SALL3, TOX, SORBS1, COL2A1, BMP5, LHFPL6, PRDM16, TFEB, EDNRB, RARRES1, GDF2, NDST3, TECPR1, IL1RAP, ARID3B, PER3, FIGNL2, SPHKAP, MYB, ATRN, ADAMTS7, ADA, CASS4, DGKH, SMPD3, PPP1R16B, RBFOX1, TMEM47, EPB41L4B, DACT2, ITGA4, GJA1, SNAI2, VLDLR, ROR2, CAV2, ZMYND11, SLC41A2, UNC5C, B3GAT2, CDH4, SLC1A3, LRRN2, LHFPL2, NELL2, DBX2, COL9A3, NRP1, ALCAM, ACTN1, STK32C, FAM20C, ADAP1, VSTM4, PLEKHG1, PENK, PCMTD1, ANXA2, TAGAP, VAT1, HSPA12A, AXIN2, BCHE, CAMKK1, PRELP, SLC8A1, CDX4, RNF43, IRX2, CDH11, NET1, TBC1D8, BAMBI, DCX, CROCC, PDLIM1, RASGEF1A, CHIC1, GALNT16, ANKRD6, PADI3, LRRC4C, CBFA2T2, NEFL, CCNY, TRAF4, HOXA3, DNAH7, CLDN1, LTBP1, TOM1L2, ETV5, SYNE1, NPHP3, PTCH2, BFSP2, RAB4A, DUSP7, LMO1, CHN1, MAP6, NCALD, PXDN, GPR37, UTRN, ACSBG2, DPP6, SEMA3D, ATP2A3, THBS2, KCNQ1, ITGB3, VTN, ANKFN1, CLVS2, ZNF518B, LPL, DIPK1C, TBXT, ARHGAP6, FRMD5, CHODL, RGS3, ALDH1A2, CMTM3, CRABP1, COTL1, EPHA1, SCIN, LPCAT2, SETD2, PPP1R3B, SRGAP1, PALM2AKAP2, SYNJ2, TRARG1, SCN3B, FAT4, ABTB2, SEMA6A, IGFBP5, DNAH1, HID1, PLPP1, GPM6B, BOC, NGEF, NRSN1, NFATC2, SGSM1, SKAP2, RASGRP1, ASTL, PDGFC, P3H2, KLF5, GALNT3, ZFHX4, AMER2, CPEB4, CDX2, DUSP4, ME1, RBM24, PRKCB, LMX1B, RAB36, MYL4, NFKBIA, HELLS, CSRNP3, FOXRED2, WNT5B, SHANK2, KLF3, MATCAP2, SLC41A3, TP53I11, EPB41L4A, EDA, FZD4, COL13A1, TCF7L2, GAB2, MNT, CXCL14, UMPS, JAG2, KDM8, PRICKLE1, NRK, PLBD1, GRIK1, NKAIN1, HES6, GDF3, IGSF3, RELN, MEGF10, SVIL, SLCO3A1, FMN2, NEUROG1, SCN5A, THBS1, CBLN1, DACT1, PAWR, DUSP5, PTPN3, PRDM5, EPCAM, OAZ1, AIG1, ST3GAL5, CACNA2D1, TSPAN18, GFRA1, PTPRZ1, GYG1, TMEM26, KLF6, PXK, LGI1, FRMD4B, ETV4, CAB39L, PRXL2A, BMPR1B, OLFM3
Column: pbio.1001907.s010.xls-Sheet1-Gene_Name
Caption: in blue. The complete list of Group A and Group B is available in **Table S2**  Expression values of Group A and Group B genes obtained from high-throughput RNA sequencing.(XLS)  Click here for additional data file

Paper: PMC4098999
